Source: Rummagene, which extracts columns of genes from supplementary tables. Genes are given as human symbols even where the study used another organism, and not in the table's order.

Genes (89): ABCA1, ACP5, ADRB2, AMPD3, ASB2, ATF3, AXL, BCL11A, BTRC, CCND3, CCPG1, CCR7, CD1E, CD244, CD300A, CDKN1A, CDT1, CFAP61, CFP, CHAC1, CIITA, COTL1, DERL3, DFFB, DUSP10, DUSP4, E2F2, ENC1, EPSTI1, FCRL4, FCRLA, FILIP1L, GSDME, GZMB, H2BC12, H2BC21, HNRNPLL, IER5, IFIH1, IGLL1, IL18BP, INHBE, INSM1, ITGAX, ITGB2, ITGB5, ITGB7, KCNJ4, LILRA4, LTK, LY86, LYZ, MAP1B, MND1, MYBPH, MYLK, MYO1G, NCF4, NEDD9, NFKBIZ, OCA2, PACSIN1, PAX6, PHLDB2, PSAT1, PTEN, RASA1, RASGEF1B, RCAN1, RCBTB2, RGS7, RND3, RORA, RRBP1, SCARB2, SESN2, SLC12A6, SLC25A45, SLC2A6, SLC43A3, SLC7A1, SPC25, SPECC1, SPTBN1, TCL1B, TNFRSF19, TNS1, TP53I3, TSPAN32
Column: srep10752-s2.xls-ChIP-on-chip-Primary_Annotation; srep10752-s2.xls-Differentially_expressed-Gene_Symbol
Caption: Supplementary Table S1

Genes (35): ADAP2, ATP1B1, CENPU, CIITA, CLEC4C, COBLL1, CSRP1, DAB2, DISC1, DUSP5, EMP1, ENPP2, ENTPD1, GZMB, HLA-DPB1, HLA-DQA1, HLA-DQB1, IER5, KCNK1, KCNMB1, LILRA4, LY86, MAP1A, MYB, NAB2, PPM1H, PSEN2, RASGEF1B, RGS7, RRBP1, SLC12A3, SPRY2, SRPX, TCL1B, TGFBI
Column: srep10752.pdf-0-Gene_symbol

Genes (22): ANKH, ARMH1, C11orf21, CA2, CLEC2B, CLEC4C, H2BC12L, H2BC5, HLA-DPB1, HLA-DQA1, HLA-DQB1, HLA-DRB1, LILRA4, MAP1A, MAP1B, SERHL2, SP140L, SPTBN1, TCL1B, TLR10, ZNF385B, ZNF827
Column: srep10752.pdf-1-Gene_Symbol

Paper: PMC4505321
